Paper: PMC9949657
Gene lists read by software from the paper's tables and supplementary files (Rummagene). Names were converted to human gene symbols, whatever the organism studied; row order is not kept.

Column: pone.0282117.s012.xlsx-S2_Fig-Unnamed_1
Caption: Numerical data of graphs in figures.(XLSX)  Click here for additional data file
Genes (119): CDK3, NEK1, PAK5, MST1, SGK2, ROS1, JAK2, SYK, EPHB2, PTK2B, MST1R, EPHA3, MKNK1, EPHA4, PKD1, EPHB3, RPS6KA4, DYRK2, RPS6KA2, PKD2, MAPKAPK3, PIM2, HIPK2, TSSK2, AKT3, TSSK1B, EPHA5, NEK9, TYRO3, EPHA8, CSNK1A1, HIPK3, MAPKAPK2, PAK2, MELK, ERBB4, SRC, EPHA1, LTK, FGFR4, HIPK1, RPS6KA3, IGF1R, RAF1, MAPKAPK5, STK3, SGK3, CHEK2, JAK3, NTRK2, PHKG1, ROCK1, AKT2, CDK9, MARK1, EGFR, MINK1, PHKG2, RPS6KA6, FLT3, MET, MAP4K4, SGK1, RPS6KA5, STK10, STK24, PASK, DAPK3, CSF1R, FGFR1, CLK2, PAK3, KIT, HCK, DCLK1, PRKX, TEC, DCLK2, AKT1, SLK, CLK3, EPHB1, NTRK3, LCK, DAPK1, FER, PIM1, HIPK4, ITK, MARK2, YES1, MARK4, NEK2, RPS6KA1, EPHA2, KDR, CHEK1, DDR2, DYRK3, BRSK2, FGFR2, TXK, EPHB4, ROCK2, FYN, IRAK1, FGFR3, GCK, BRSK1, NEK6, ALK, PAK4, CDK2, IRAK4, SRM, DYRK4, AXL, FRK, SRPK2
